Paper: PMC10325992
Gene lists read by software from the paper's tables and supplementary files (Rummagene). Names were converted to human gene symbols, whatever the organism studied; row order is not kept.

Column: 41598_2023_37966_MOESM1_ESM.docx-1-Target; 41598_2023_Article_37966.pdf-1-Target
Caption: completed within 3 h and is thus well suited for clinical testing13 (Fig. 1, **S1**)  Supplementary Information
Genes (13): CA9, CNN1, EGFR, MUC1, MUC5AC, MUC6, SLC2A1, STMN1, THBS2, VEGFA, VEGFC, VHL, WNT2
